Source: Rummagene, which extracts columns of genes from supplementary tables. Genes are given as human symbols even where the study used another organism, and not in the table's order.

Genes (17): BICC1, CPEB1, CPEB4, ELAVL1, GNL3, KHDRBS1, PCBP1, PTBP1, PUM1, PUM2, QKI, RBFOX2, RBM3, SAMD4A, SND1, TARDBP, ZFP36L1
Column: ijms-25-07735.nxml-Table_1-RBP

Paper: PMC11276800
